Paper: PMC7020939
Gene lists read by software from the paper's tables and supplementary files (Rummagene). Names were converted to human gene symbols, whatever the organism studied; row order is not kept.

Column: v1.xml-Table_3-Gene_Signature_1
Genes (30): ADRB2, AP1S2, ATP1B2, CCBE1, CCDC69, CD37, CIAO1, DDX55, FYCO1, GADD45B, GPM6A, IKZF1, ITGAL, MAST3, MSRA, NFATC3, PIK3CG, PIK3R1, PIP4K2A, PLEKHA2, PPP3CB, PREX1, SESN1, SH2D3C, SLAMF6, STOM, SYT15, TMCC3, TOM1L2, UBL3

Column: v1.xml-Table_3-Unnamed_2
Genes (31): AKNA, ARAP3, ARHGAP15, BIN2, CRTAP, CXCR2, CYRIA, DPYSL2, EIF4B, ELMO1, FAM53B, FNBP1, GAS7, HERC1, IL17RA, ITM2B, KLF4, KLF6, LCP2, LRRK2, MYADM, MYO5A, NAAA, NAIP, NLRP3, PECAM1, PRKCB, SEC14L1, SLC12A6, SLCO3A1, TBXAS1

Column: v1.xml-Table_3-Unnamed_4
Genes (16): AKT1, C3AR1, CXCL16, CXCR2, FPR1, FPR2, GNAI2, HCK, LAMP1, LPAR2, LYN, MAPK1, PIK3CD, PIK3R1, SELL, STAT3
